Paper: PMC4609795
Gene lists read by software from the paper's tables and supplementary files (Rummagene). Names were converted to human gene symbols, whatever the organism studied; row order is not kept.

Column: 178572.f1.xls-Additional_file_4-Unnamed_1
Caption: File 1-2: Two files show the similarity and the computational consume of the six feature selection methods, respectively.File 3-5: The three tables are the results of the principle steps of miRNA analysis, including detecting DE miRNAs, predicting their targets and enrichment analysis. The three steps are from selection miRNAs to biological function prediction. File 3 shows the three indexes of the elements of frequent term set. File 4 lists the predicted targets of them form three datasets. File 5 list the top pathways from enrichment analysis
Genes (1855): AAK1, ABAT, ABCA1, ABCA2, ABCB10, ABCC1, ABCD1, ABCD2, ABCF1, ABCG4, ABHD13, ABI2, ABL2, ABRAXAS2, ACADSB, ACAT2, ACER2, ACTR1A, ACTRT3, ACVR1, ACVR1B, ACVR2B, ADAM19, ADAMTS18, ADAMTS19, ADAMTS5, ADARB2, ADAT2, ADCY2, ADCY6, ADCYAP1, ADGRA2, ADGRB3, ADGRL1, ADGRL2, ADK, ADPRS, ADRA2C, ADSS2, AEBP2, AFAP1, AFF4, AFTPH, AGAP3, AGK, AGO1, AGO2, AGO4, AGPAT5, AGRP, AHCYL1, AHR, AIF1L, AIFM3, AJAP1, AK2, AK3, AKAP12, AKAP9, ALDH5A1, ALG9, ALK, ALPK3, AMOTL2, ANK2, ANKIB1, ANKMY2, ANKRD12, ANKRD13C, ANKRD27, ANKRD28, ANKRD44, ANKRD46, ANKRD50, ANKRD52, ANTXR2, ANXA11, AP1AR, AP1B1, AP1S3, AP2B1, AP2M1, AP3M1, AP4E1, APBA2, API5, APPL1, APPL2, AQP1, ARCN1, AREL1, ARF4, ARFGAP2, ARFGEF3, ARFIP2, ARHGAP12, ARHGAP17, ARHGAP18, ARHGAP21, ARHGAP24, ARHGAP26, ARHGAP29, ARHGAP39, ARHGAP6, ARHGDIA, ARHGEF12, ARHGEF18, ARHGEF2, ARHGEF3, ARHGEF37, ARHGEF7, ARID4A, ARID4B, ARID5B, ARL3, ARL4C, ARL6IP1, ARPC5, ARPP19, ARRDC3, ARSJ, ARX, ASB1, ASH1L, ASPNAT, ASTN1, ATG16L1, ATG7, ATG9A, ATL2, ATOH8, ATOX1, ATP13A3, ATP2A2, ATP2B4, ATP2C1, ATP6AP2, ATP7A, ATP7B, ATP8A1, ATP9A, ATPAF1, ATRN, ATRX, ATXN1, ATXN3, AUTS2, AVIL, B3GALNT1, B3GALT2, B3GNT9, B4GALNT1, B4GALT3, BACH2, BAG4, BASP1, BAZ1B, BAZ2A, BCAT2, BCL11A, BCL11B, BCL2, BCL2L1, BCL2L12, BCL2L13, BCL2L2, BCORL1, BCR, BHLHE22, BHLHE41, BICC1, BICD2, BICRAL, BLTP3A, BMI1, BMPR1B, BNC2, BNIP3L, BORCS7, BPNT2, BRINP2, BRMS1L, BRPF3, BRWD1, BSDC1, BTBD3, BTBD9, BTG1, C11orf24, C11orf58, C1QL1, C1orf198, C1orf216, C2orf69, C5orf22, C8B, CAB39, CABLES1, CABP1, CACNA1B, CACNA1C, CACNA1E, CACNA1G, CACNA2D2, CACNA2D4, CACNB1, CACNB2, CACNB4, CACUL1, CADM1, CADM2, CALCR, CALM1, CALN1, CAMK2D, CAMK2N1, CAMKK2, CAMTA1, CAP1, CAPN15, CAPN5, CAPNS1, CASC3, CASK, CASP2, CAV2, CBFA2T3, CBLN3, CBX2, CBX5, CBX6, CC2D2B, CCDC117, CCDC50, CCDC88A, CCDC88C, CCDC92, CCN2, CCND1, CCND2, CCND3, CCNG1, CCNG2, CCNJ, CCNY, CD164, CD1D, CD28, CD47, CD96, CDC37, CDC42BPA, CDC42BPB, CDCA8, CDIP1, CDK13, CDK18, CDK5R1, CDK5R2, CDKN1C, CDON, CDV3, CEBPA, CELF1, CELF2, CELF4, CELF6, CELSR1, CELSR2, CELSR3, CENPP, CEP170B, CEP41, CEP83, CEP85L, CEP97, CEPT1, CERS2, CETN3, CFL1, CFL2, CGGBP1, CHD2, CHIC1, CHML, CHMP1A, CHMP1B, CHMP2B, CHMP4A, CHST1, CHST10, CILK1, CKAP4, CLASP2, CLCN3, CLCN5, CLCN6, CLIC4, CLIC5, CLOCK, CLPTM1L, CLTA, CMPK1, CMTM6, CMTM7, CNN2, CNN3, CNNM2, CNNM3, CNNM4, CNOT1, CNOT6, CNOT6L, CNP, CNTNAP2, COA4, COBL, COG3, COL13A1, COL1A1, COL5A1, COL5A3, CORO1C, COXFA4L2, CPEB1, CPEB2, CPEB4, CPLX2, CPM, CPNE3, CPSF6, CPSF7, CREB1, CREB3L2, CREB5, CREBRF, CREG2, CRISPLD1, CRK, CRKL, CROT, CRTAM, CSMD1, CSNK1G1, CSNK1G3, CSRNP1, CSRNP3, CTBP2, CTDP1, CTDSP1, CTDSP2, CTDSPL, CTNND1, CTSB, CTTN, CTXN2, CUL4A, CUL4B, CUL5, CUX1, CUX2, CX3CL1, CYLD, CYRIB, CYYR1, DAAM2, DAGLA, DAP, DAPK2, DAZAP2, DBNL, DCC, DCLRE1A, DCLRE1B, DCP1A, DCUN1D4, DCX, DDAH1, DDHD1, DDIT3, DDIT4, DDX3X, DELE1, DENND11, DENND2C, DENND5B, DENND6A, DENR, DEPDC1, DERL2, DEXI, DGCR2, DHCR24, DIAPH2, DIP2A, DIXDC1, DLAT, DLEU7, DLG2, DLGAP2, DLGAP3, DMXL1, DNAAF9, DNAJB1, DNAJC3, DNAL1, DOCK1, DOCK4, DOCK9, DOK4, DOLPP1, DOT1L, DPP8, DPY19L3, DSG2, DSTYK, DTL, DTNA, DUSP10, DUSP22, DUSP5, DUSP7, DYNC1LI2, DYRK2, E2F5, E2F7, EBF1, EBF3, ECE2, ECPAS, ECT2, EDEM1, EDEM3, EDNRA, EEA1, EEF1A1, EEF2, EEIG2, EFNA1, EFNA5, EFNB2, EGFR, EGLN1, EGR3, EI24, EIF2S1, EIF3J, EIF4A1, EIF4B, EIF4EBP2, EIF4G1, EIF5, ELAPOR1, ELAPOR2, ELAVL1, ELAVL2, ELF2, ELF3, ELFN1, ELL, ELL2, ELMO1, ELMO2, EML4, EML6, EMP2, ENAH, ENC1, ENPEP, ENY2, EOMES, EPAS1, EPB41, EPB41L3, EPB41L4B, EPB41L5, EPHA3, EPHA4, EPHA7, EPHB4, EPOP, EPS15, ERBB4, ERBIN, ERC1, ERC2, ERG, ERLIN1, ERO1A, ERP44, ESRRG, ESYT1, ESYT2, ETF1, EVI5, EVI5L, EXD2, EXOC8, EYA1, EYA4, EZR, F13A1, FABP2, FAF2, FAIM, FAM110B, FAM117B, FAM13A, FAM167A, FAM171A1, FAM193B, FAM199X, FAM216A, FAM217B, FAM222B, FAM43A, FAM43B, FAM53C, FAM78A, FAM81A, FAM8A1, FARP1, FAT3, FBN1, FBN2, FBXL19, FBXL2, FBXO21, FBXO32, FBXO33, FBXO41, FBXW11, FCHO2, FCMR, FEM1C, FGD4, FGF1, FGF9, FGFR1, FHDC1, FHIP2A, FIGNL2, FLOT1, FLRT3, FLT1, FLVCR1, FMNL3, FMR1, FN1, FNDC3B, FOXC1, FOXF2, FOXG1, FOXK2, FOXL2, FOXN2, FOXN3, FOXO1, FOXO3, FOXO4, FOXP1, FOXP2, FOXP4, FOXQ1, FOXRED2, FREM1, FRMD4A, FRMD6, FRMPD4, FRS2, FSCN1, FST, FTL, FURIN, FUT9, FXR1, FYCO1, FYN, FYTTD1, FZD3, GABARAPL1, GABBR2, GABPB2, GALNT1, GALNT16, GALNT2, GAN, GAP43, GARNL3, GARRE1, GAS1, GAS2, GATAD2B, GCC1, GCH1, GCLC, GCLM, GCNT1, GCNT4, GDF11, GDI1, GDI2, GFRA1, GGA2, GID4, GID8, GIGYF1, GIPC1, GJA3, GJA5, GJC1, GLE1, GLRA2, GLS, GLUL, GMFB, GNA13, GNAI3, GNAQ, GNB1, GNB4, GNE, GNG12, GNG5, GOLM2, GON4L, GPAM, GPATCH2L, GPC1, GPC3, GPCPD1, GPHN, GPM6A, GPM6B, GPR22, GPR3, GPR6, GPR85, GPRASP2, GPRC5B, GRB2, GREM2, GRHL2, GRIA1, GRID1, GRK3, GRM1, GRM5, GRM7, GSE1, GSTP1, GTF2A1, GTF2H1, GTPBP1, GXYLT1, GZF1, HAPLN1, HAPSTR1, HAS2, HAUS2, HBEGF, HBP1, HCN2, HCN4, HDAC7, HDAC9, HEATR1, HES1, HIC2, HIF1AN, HIVEP2, HLA-A, HLF, HLTF, HMGCS1, HMGXB3, HNRNPL, HOOK3, HOXA5, HOXA9, HOXD1, HS2ST1, HS3ST1, HS3ST5, HSBP1, HSPA13, HSPA2, HTR2C, HTRA4, HYCC2, HYOU1, ICA1, ID4, IDH1, IDH2, IFIT2, IGDCC3, IGF1R, IGF2BP1, IGSF11, IGSF3, ILRUN, INA, INIP, INO80, INO80D, INPP5A, INSIG1, INSR, INTS6, IPO9, IPPK, IQSEC1, IRAG1, IRF1, IRS1, ISL1, ITGB1, ITGB8, ITPR1, ITPR2, ITPRIPL2, JADE2, JAZF1, JDP2, JHY, JMJD1C, JMJD6, JUP, KANK1, KCNA1, KCNA6, KCNH5, KCNJ12, KCNJ14, KCNJ2, KCNK10, KCNK2, KCNK4, KCNMA1, KCNN3, KCTD15, KCTD16, KCTD2, KCTD20, KCTD7, KDELR1, KDM2B, KDM5A, KDM7A, KHDC4, KHDRBS2, KIAA0232, KIAA0513, KIAA1210, KIAA1217, KIAA1549, KIF19, KIF21A, KIF26A, KIF2A, KIF3B, KIF3C, KIF5B, KLF13, KLF3, KLHDC10, KLHL18, KLHL2, KLHL24, KLHL28, KLHL3, KLHL42, KLHL7, KLHL8, KLHL9, KMT2C, KPNA3, KPNA4, KPNA6, KPNB1, KRAS, KTN1, L1CAM, L3MBTL3, LAMB3, LAMC1, LANCL2, LAPTM4B, LARP1, LARP6, LASP1, LCOR, LCORL, LCP1, LDB3, LDLRAD4, LDLRAP1, LDOC1, LEPROTL1, LETMD1, LGI1, LHFPL2, LHFPL6, LHX3, LHX5, LHX6, LIMS1, LIN28B, LIN7C, LIPG, LMO3, LMOD1, LMTK1, LMTK2, LMTK3, LNX2, LOXL4, LPGAT1, LPIN2, LPP, LRCH2, LRIG1, LRP10, LRP6, LRRC2, LRRC3, LRRC4, LRRC7, LRRFIP1, LSM14A, LTBP1, LUZP1, LZTS2, MAB21L2, MACIR, MACROD2, MAEA, MAF, MAFG, MAGEL2, MAGI1, MAGI3, MAK, MAL2, MAML1, MAML3, MAN1A2, MAP2K1, MAP2K3, MAP3K2, MAP3K20, MAP3K3, MAP3K4, MAP4K4, MAP4K5, MAP7D2, MAPK1IP1L, MAPK4, MAPK8IP1, MAPRE1, MARF1, MARK2, MBLAC2, MBNL1, MBNL2, MCL1, MCTP2, MCTS1, MDM4, ME2, MECOM, MED1, MED12L, MED13, MED14, MEF2C, MEF2D, MEIS1, MEIS2, MET, METTL8, MFAP3, MFAP3L, MFHAS1, MGST1, MGST2, MICAL3, MID2, MIEF2, MIER2, MIER3, MIGA1, MINAR1, MINDY3, MITF, MLLT1, MLLT3, MLX, MLXIP, MMAB, MMP14, MMP15, MOB1B, MORF4L1, MORF4L2, MOSPD2, MPP1, MRAS, MRC2, MRFAP1, MRGBP, MRM2, MRTFB, MSN, MTA1, MTCH2, MTDH, MTF1, MTHFD2L, MTMR12, MTMR3, MTMR4, MTMR6, MTOR, MTPN, MTSS1, MTURN, MTX3, MVB12B, MXD4, MYADM, MYB, MYH9, MYO16, MYO19, MYO1B, MYO1C, MYO1D, MYO5B, MYO9B, MYRIP, N4BP1, N4BP2, NAA40, NAA50, NACC1, NAGPA, NAGS, NAMPT, NANOS1, NAP1L1, NAV3, NCALD, NCAM2, NCAN, NCK2, NCKAP5L, NCOR1, NCS1, NDRG1, NDST1, NEBL, NECTIN1, NEFL, NEK7, NELFA, NEUROD2, NEUROD4, NEXMIF, NF1, NFAT5, NFE2L1, NFIA, NFIB, NFYA, NHLH2, NHLRC3, NHSL3, NIPA1, NIPA2, NIPBL, NKAPD1, NKIRAS2, NLE1, NLGN2, NLGN4X, NLGN4Y, NMT1, NOTCH2, NOVA1, NOX4, NPAS3, NPTX1, NPTX2, NR1D2, NR2C2, NR3C1, NR4A2, NR4A3, NRG1, NRIP3, NRN1, NRP2, NRXN3, NSD2, NSG1, NSG2, NT5DC3, NTN4, NUAK1, NUB1, NUDT21, NUDT4, NUFIP2, NUMB, NUP153, NUP160, NUP50, NUS1, NWD2, NYAP2, ODF2, OGDH, OGT, ONECUT2, OR51E2, ORAI2, OSBPL10, OSBPL2, OSBPL8, OTUD4, OTUD6B, OTUD7B, OVOL1, OXSR1, PAIP1, PAIP2, PAK1, PALM2AKAP2, PAM, PAN3, PANK3, PAPPA, PAQR5, PAQR8, PARD6G, PAX6, PAX7, PBX2, PC, PCDH11Y, PCDH8, PCGF2, PCGF5, PCLAF, PCLO, PCMT1, PCMTD1, PCNX1, PDCD4, PDCD6, PDE10A, PDE4D, PDE7A, PDE7B, PDE8A, PDE8B, PDGFRA, PDIK1L, PDK1, PDK3, PEDS1, PEX19, PEX5L, PFAS, PFKFB3, PFN1, PFN2, PGAP1, PGGT1B, PGRMC2, PHACTR4, PHAF1, PHF13, PHF19, PHF20L1, PHF21B, PHF3, PHF6, PHIP, PHLDB1, PHTF2, PHYHIPL, PICALM, PID1, PIGX, PIK3C2A, PIK3R1, PIKFYVE, PIM1, PIP4K2B, PITPNB, PITPNM2, PITPNM3, PITX3, PKD2, PKHD1, PKN2, PKNOX1, PKNOX2, PKP4, PLAG1, PLAGL1, PLAGL2, PLCB4, PLCG1, PLCXD3, PLEKHA3, PLEKHA5, PLEKHA8, PLEKHM1, PLET1, PLOD2, PLPBP, PLPPR2, PLPPR4, PLXNA2, PLXNA4, PMEPA1, PML, PNOC, PNP, PNPT1, PODXL, POLR1F, POLR3G, POMP, PON2, POPDC1, POU2F1, POU2F2, POU2F3, POU3F4, POU4F1, PPFIA3, PPIL1, PPIP5K1, PPM1E, PPM1F, PPM1H, PPP1R11, PPP1R12A, PPP1R12C, PPP1R13L, PPP1R9B, PPP2CA, PPP2CB, PPP2R2A, PPP2R2D, PPP2R3A, PPP2R5C, PPP2R5D, PPP2R5E, PPP3CA, PPP3R1, PPP4R3A, PRC1, PRDM1, PRDM16, PRELID3B, PREPL, PREX1, PRIMA1, PRKAB1, PRKAR1A, PRKCA, PRKCE, PRKCI, PRMT5, PROK2, PRR3, PRRG1, PRRG3, PRRT2, PRRT3, PRTG, PRUNE2, PSD3, PSEN1, PSEN2, PSKH1, PSME4, PTBP1, PTBP2, PTBP3, PTCH1, PTDSS1, PTGER3, PTGR3, PTH1R, PTP4A1, PTPA, PTPDC1, PTPN4, PTPN9, PTPRD, PTPRE, PTPRK, PTPRN2, PTPRO, PTPRT, PTPRZ1, PURA, PURB, PWWP2B, PYGO2, QKI, RAB11FIP4, RAB11FIP5, RAB21, RAB23, RAB27A, RAB34, RAB35, RAB3GAP2, RAB40B, RAB5B, RAB5C, RAB6B, RAB8B, RABGAP1, RABIF, RAC1, RAD23B, RAD50, RALA, RALB, RALGAPB, RALGPS1, RALGPS2, RAP1GAP2, RAP2B, RAP2C, RAPGEF4, RAPGEF5, RAPH1, RARB, RARG, RASA1, RASSF8, RAVER1, RAVER2, RB1CC1, RBM20, RBM23, RBMS1, RBMX, RBMXL1, RBMXL2, RBPJ, RCAN3, RCC2, RCE1, RCL1, RCN2, RDH10, RDX, RECK, REEP1, REEP3, RELA, RELL1, REPS2, RER1, RERE, RET, RETREG1, REV1, REV3L, RFC1, RFFL, RFT1, RFTN1, RGS2, RGS3, RHOB, RHOBTB1, RHOQ, RHPN2, RIC1, RICTOR, RIMBP2, RIMKLA, RIMOC1, RIMS1, RIMS3, RIMS4, RIOX1, RITA1, RLF, RLIM, RNF138, RNF139, RNF152, RNF157, RNF169, RNF183, RNF2, RNF208, RNF41, ROBO2, RORA, RORC, RPH3A, RPRD1B, RPS29, RPS6KA3, RRAGA, RREB1, RRP15, RSU1, RTL6, RTN4, RTN4RL1, RUFY1, RUNDC3B, RYR3, S100PBP, S1PR2, SACM1L, SACS, SAFB, SAMD12, SAMD4A, SAP30L, SAR1B, SBDS, SC5D, SCARB1, SCML4, SCN1A, SCN2A, SCN2B, SCN3A, SCN9A, SCNN1G, SCOC, SCYL3, SDC2, SEC14L2, SEC61B, SEC62, SEL1L, SELENOI, SEMA5A, SEMA6A, SENP1, SEPHS2, SERBP1, SERINC5, SERP1, SERTAD2, SERTAD4, SESN1, SETD6, SETD7, SEZ6L2, SF3B4, SFT2D3, SFXN2, SFXN5, SGCD, SGK1, SGK3, SGMS2, SGPP1, SGSM1, SGTB, SH3BGRL2, SH3BGRL3, SH3BP4, SH3BP5, SH3GL2, SH3KBP1, SH3PXD2B, SHC1, SHC4, SHISA5, SHISA9, SHOX2, SIDT2, SIGLEC1, SIK1, SIK2, SIK3, SIMC1, SIN3A, SIN3B, SINHCAF, SIRAL2, SIRPA, SIRT1, SIX5, SLAIN1, SLAIN2, SLC10A3, SLC12A2, SLC12A5, SLC12A6, SLC12A9, SLC16A13, SLC16A6, SLC16A7, SLC16A9, SLC18A3, SLC1A1, SLC1A2, SLC22A23, SLC22A5, SLC24A4, SLC25A1, SLC25A15, SLC25A16, SLC25A25, SLC25A36, SLC25A39, SLC25A42, SLC25A46, SLC26A4, SLC26A9, SLC27A4, SLC2A8, SLC30A3, SLC30A7, SLC30A8, SLC31A1, SLC33A1, SLC35A1, SLC35A2, SLC35C1, SLC35E4, SLC35G1, SLC38A4, SLC39A1, SLC39A10, SLC39A13, SLC39A9, SLC41A1, SLC43A2, SLC44A1, SLC44A2, SLC44A5, SLC46A1, SLC4A1, SLC4A8, SLC61A1, SLC68A1, SLC6A1, SLC6A6, SLC6A9, SLC7A14, SLC7A2, SLC7A6, SLC7A8, SLC8A2, SLC9A2, SLCO3A1, SLF2, SLITRK1, SLITRK3, SLITRK4, SMAD4, SMAD7, SMARCD1, SMCO4, SMCR8, SMIM14, SMIM8, SMPD3, SMPD4, SNAP23, SNRK, SNRPD3, SNX1, SNX13, SNX15, SNX16, SNX17, SNX30, SOBP, SOCS6, SOCS7, SORBS3, SORT1, SOS1, SOX4, SOX5, SOX6, SP1, SP3, SP7, SPAST, SPATS2L, SPEN, SPIN1, SPIN4, SPIRE1, SPOPL, SPRED1, SPRN, SPRY2, SPRY3, SPRY4, SPRYD4, SPSB1, SPTBN1, SPTLC2, SPTSSA, SPTSSB, SPTY2D1, SRGAP3, SRPK1, SRSF2, SRXN1, SSC4D, SSH1, SSH2, ST3GAL2, ST3GAL3, ST6GAL1, ST6GALNAC3, ST7, STAG1, STAM2, STARD13, STARD7, STC1, STC2, STIMATE, STK17A, STK17B, STK33, STK35, STK38L, STK4, STMN2, STN1, STOM, STX5, STX7, STXBP4, STXBP6, STYX, SUMO1, SUPT16H, SUPT4H1, SV2A, SVOP, SYAP1, SYNE2, SYNGR2, SYNPO2L, SYNRG, SYT1, SYT2, SYT9, TAB3, TAC1, TACC1, TAF15, TAF4B, TAFA5, TAGLN2, TAOK1, TAPT1, TBC1D22A, TBC1D22B, TBC1D4, TBL1X, TBPL1, TBX1, TBX15, TCF12, TCF19, TCF4, TCF7, TCF7L1, TCF7L2, TEAD1, TENM1, TENM4, TENT4B, TENT5A, TENT5C, TET1, TET3, TFAP2D, TFE3, TFG, TFRC, TGFB2, TGFBR1, TGOLN2, THAP7, THBS2, THNSL1, THRAP3, THSD7A, THSD7B, THUMPD3, TIAM1, TIMM17A, TK2, TLCD3A, TLL1, TM9SF3, TM9SF4, TMBIM6, TMCC3, TMED10, TMED7, TMEM115, TMEM121B, TMEM123, TMEM127, TMEM128, TMEM145, TMEM150A, TMEM150C, TMEM163, TMEM167A, TMEM169, TMEM170B, TMEM184C, TMEM198, TMEM200B, TMEM245, TMEM248, TMEM33, TMEM50B, TMEM86A, TMEM87B, TMOD3, TMPO, TMSB4X, TMSB4Y, TMX1, TNFAIP8, TNFRSF10B, TNFRSF10D, TNPO1, TNRC18, TNRC6A, TNRC6B, TNS1, TNS3, TOB2, TOMM70, TOPORS, TOX, TOX2, TOX3, TP53INP1, TP53INP2, TP73, TPD52, TPM1, TPM3, TPM4, TRAM2, TRHDE, TRIB3, TRIM2, TRIM37, TRIM39, TRIM4, TRIM46, TRIM55, TRIM56, TRIM66, TRIM7, TRIM9, TRIQK, TSC1, TSC22D3, TSGA10, TSHZ2, TSKU, TSPAN14, TSPAN18, TSPAN4, TSPAN9, TTBK1, TTBK2, TTC14, TTC7B, TTPAL, TTYH3, TUB, TUBB1, TULP4, TUT4, TXLNA, TXNDC5, TXNIP, UBA2, UBE2D4, UBE2G1, UBE2K, UBE2L3, UBE2N, UBE2Q1, UBE2Z, UBFD1, UBIAD1, UBP1, UBR1, UBXN7, UCK2, UNC13A, UNC13B, UNC13C, UNC5C, UNC5D, UNC80, UNK, UNKL, USF3, USH1G, USP13, USP15, USP32, USP45, USP47, USP5, USP6, USP6NL, VAMP2, VAMP3, VANGL1, VANGL2, VAPB, VAT1, VAT1L, VCF1, VCL, VEGFA, VGLL3, VIRMA, VKORC1, VLDLR, VPS26B, VPS37A, VPS37C, VPS53, VPS54, VSIG10, VSIR, VSX2, WASF2, WDCP, WDR82, WDTC1, WHR1, WIPF1, WIPF2, WIPI2, WNT4, WTAP, XIAP, XIRP1, XKR4, XPO1, XPO4, XPOT, XPR1, XRRA1, XYLT1, YAF2, YES1, YIPF4, YOD1, YPEL2, YPEL5, YWHAG, ZBTB10, ZBTB35, ZBTB38, ZBTB4, ZBTB40, ZBTB41, ZBTB43, ZBTB7B, ZC3H11A, ZC3H12C, ZC3H14, ZC3H15, ZC3H4, ZC3H6, ZC3H7A, ZC3HAV1, ZCCHC14, ZCCHC3, ZDHHC17, ZDHHC18, ZDHHC5, ZDHHC6, ZDHHC9, ZEB1, ZEB2, ZER1, ZFAND5, ZFC3H1, ZFHX4, ZFP36L1, ZFPM2, ZFYVE26, ZHX1, ZHX2, ZHX3, ZIC2, ZIC3, ZMIZ1, ZMYM2, ZNF148, ZNF217, ZNF24, ZNF280B, ZNF280C, ZNF292, ZNF322, ZNF354A, ZNF362, ZNF385A, ZNF395, ZNF398, ZNF436, ZNF449, ZNF48, ZNF532, ZNF592, ZNF609, ZNF664, ZNF697, ZNF704, ZNF71, ZNF710, ZNF740, ZNF770, ZNF831, ZNRF1, ZNRF3, ZYG11B, ZYX
